Paper: PMC11098954
Gene lists read by software from the paper's tables and supplementary files (Rummagene). Names were converted to human gene symbols, whatever the organism studied; row order is not kept.

Column: mmc1.docx-0-Gene
Genes (7): CCR7, GAPDH, IL10, IL4, IL6, IL6R, MRC1

Column: mmc1.docx-1-Gene
Genes (5): BGLAP, BMP2, SP7, SPP1, VEGFA
